Paper: PMC11090198
Gene lists read by software from the paper's tables and supplementary files (Rummagene). Names were converted to human gene symbols, whatever the organism studied; row order is not kept.

Column: ccid-17-1059.nxml-Table_1-Gene
Genes (8): PODXL, FABP4, RGCC, RBP7, INS-IGF2, CD36, CD300LG, BTNL9
